Source: Rummagene, which extracts columns of genes from supplementary tables. Genes are given as human symbols even where the study used another organism, and not in the table's order.

Genes (7): ABO, ACTB, GLUL, IL1B, MAFB, SP6, TIMP3
Column: fgene-12-718976.nxml--Gene_symbol
Caption: RNAs but not mRNA of the same sequence (The primer sequences are presented in **Table 2**)  List of RNA primer sequence verified by qPCRIL1BMAFBGLULABOSP6TIMP3Chr7:142060311_142086328_+Chr6:29945234_30009177_+Chr13:50027207_50045232_−Chr19:54222943_54280299_−Chr5:155854549_155870424_+Chr13:40826506_40855815_−ACTB

Paper: PMC8371557
